Source: Rummagene, which extracts columns of genes from supplementary tables. Genes are given as human symbols even where the study used another organism, and not in the table's order.

Genes (37): ARID5B BHLHE40 CEBPB E2F6 EBF1 ELF3 FOXA1 GABPA GATA2 GMEB1 GTF2I HMGA2 IRF2 KMT2A LCOR MBD2 MEF2B MYBL2 NFKB2 NFYA NR3C1 ONECUT1 PAX5 PBX2 POU2F2 RBPJ REST RFX1 RUNX3 SMAD4 SOX13 STAT1 TBP TBX21 TEAD4 ZBED1 ZEB1
Column: bbaf363.nxml-Table_1-Target

Genes (867): ADNP AEBP2 AFF1 AFF4 AHDC1 AHR AKNA AR ARHGAP35 ARID1B ARID3A ARID3B ARID4A ARID4B ARID5B ARNT ARNT2 ATAD3A ATF1 ATF2 ATF3 ATF4 ATF5 ATF6 ATOH8 BACH1 BACH2 BATF BATF2 BAZ2A BCL11A BCL11B BCL3 BCL6 BCL6B BCLAF1 BHLHA15 BHLHE40 BMAL1 BMI1 BNC2 BRF2 CBFB CBLL2 CBX1 CBX2 CC2D1A CDC5L CDX4 CEBPA CEBPB CEBPD CEBPG CEBPZ CERS6 CGGBP1 CHAMP1 CHCHD3 CHD7 CLOCK CREB1 CREB3 CREB3L1 CREB5 CREBL2 CREM CSRNP1 CSRNP2 CSRNP3 CTCF CTCFL CUX1 DACH1 DBP DDIT3 DEAF1 DLX4 DLX6 DMBX1 DMTF1 DRAP1 DZIP1 E2F1 E2F2 E2F3 E2F4 E2F5 E2F6 E2F7 E2F8 E4F1 EBF1 EEA1 EGR1 EGR2 EHF ELF1 ELF2 ELF4 ELK1 ELK3 ELK4 EMX1 EP300 ERG ESR1 ESRRA ESRRB ESRRG ETS1 ETS2 ETV1 ETV4 ETV5 ETV6 FBXL19 FEZF1 FOS FOSL1 FOSL2 FOXA1 FOXA2 FOXA3 FOXC1 FOXF2 FOXJ2 FOXJ3 FOXK1 FOXK2 FOXO1 FOXO4 FOXP2 FOXP4 FOXQ1 FOXS1 FUBP1 FUBP3 GABPA GABPB1 GABPB2 GATA1 GATA2 GATA3 GATA4 GATAD2B GFI1 GFI1B GLI2 GLI4 GLIS1 GLIS2 GLIS3 GLMP GLYR1 GMEB1 GMEB2 GPBP1L1 GPN1 GRHL1 GRHL2 GTF2B GTF2I GTF3C2 GZF1 HBP1 HES1 HEY1 HEYL HHEX HIC1 HIC2 HINFP HIVEP1 HLF HMBOX1 HMG20A HMG20B HMGA2 HMGXB3 HMGXB4 HNF1A HNF1B HNF4A HNF4G HNRNPK HOMEZ HOXA10 HOXA3 HOXA5 HOXA7 HOXA9 HOXB13 HOXB5 HOXB7 HOXC10 HOXD1 HOXD13 HSF1 HSF2 ID3 IFI16 IKZF1 IKZF2 IKZF3 IKZF4 IKZF5 ILK INSM2 IRF1 IRF2 IRF3 IRF4 IRF5 IRF9 IRX3 ISL1 ISL2 ISX JUN JUND KDM6A KLF1 KLF10 KLF11 KLF12 KLF13 KLF15 KLF16 KLF17 KLF4 KLF5 KLF6 KLF7 KLF8 KLF9 KRABD5 LBX2 LCOR LCORL LEF1 LIN54 LRRFIP1 MAF1 MAFF MAFG MAFK MAX MAZ MBD1 MECOM MEF2A MEF2B MEF2C MEF2D MEIS1 MEIS2 MGA MITF MIXL1 MLLT1 MLLT10 MLX MLXIP MNT MNX1 MSX2 MTERF2 MTERF4 MTF1 MXD1 MXD3 MXI1 MYBL2 MYC MYNN MYPOP MYRF MZF1 NACC2 NANOG NEUROD1 NFAT5 NFATC1 NFATC3 NFATC4 NFE2 NFE2L2 NFIA NFIB NFIC NFIL3 NFIX NFKB2 NFXL1 NFYA NFYB NFYC NKRF NKX3-1 NR0B1 NR0B2 NR1H2 NR2C1 NR2C2 NR2E3 NR2F1 NR2F2 NR2F6 NR3C1 NR4A1 NR5A1 NR5A2 NRF1 NRL OBI1 ONECUT1 ONECUT2 OSR1 OSR2 OTX1 OTX2 OVOL1 OVOL2 OVOL3 PATZ1 PAX5 PAX8 PAXIP1 PBX1 PBX2 PBX3 PHB2 PHTF2 PITX1 PKNOX1 PLSCR1 POGK POU2F1 POU2F2 POU5F1 POU6F1 PPARA PPARD PPARG PRDM1 PRDM10 PRDM15 PRDM2 PRDM4 PRDM6 PREB PROX1 PRRX2 PTTG1 RARB RARG RBAK RBPJ RBSN RCOR1 RCOR2 REL RELA RELB RERE REST RFX1 RFX3 RFX5 RFX7 RHOXF2B RLF RNF2 RORA RORB RREB1 RUNX1 RUNX3 RXRA RXRB SALL1 SALL2 SATB2 SCRT1 SCRT2 SFPQ SIX1 SIX4 SIX5 SKIL SMAD1 SMAD2 SMAD3 SMAD4 SMAD5 SMAD7 SMAD9 SNAI1 SNAI2 SNAPC4 SNAPC5 SOX13 SOX15 SOX18 SOX5 SOX6 SP1 SP110 SP140L SP2 SP3 SP4 SP5 SP7 SPDEF SREBF1 SREBF2 SRF SRY STAT1 STAT3 STAT5A STAT5B STAT6 TBP TBPL1 TBX18 TBX2 TBX21 TBX3 TCF12 TCF15 TCF3 TCF4 TCF7 TCF7L2 TCFL5 TEAD1 TEAD2 TEAD3 TEAD4 TEF TERF1 TFAM TFAP2B TFAP4 TFCP2 TFDP1 TFDP2 TFE3 TGIF2 THAP1 THAP11 THAP12 THAP4 THAP7 THAP8 THAP9 THRA THRB TIGD3 TIGD6 TOPORS TOX TOX2 TP53 TP63 TRAFD1 TRERF1 TRIM22 TRIM24 TRIM25 TRIM28 TSC22D1 TSC22D2 TSC22D4 TSHZ1 TSHZ2 UBTF USF1 USF2 USF3 VEZF1 WT1 XBP1 XRCC5 YBX1 YY1 YY2 ZBED1 ZBED4 ZBED5 ZBTB10 ZBTB11 ZBTB12 ZBTB14 ZBTB17 ZBTB2 ZBTB20 ZBTB21 ZBTB24 ZBTB25 ZBTB26 ZBTB3 ZBTB33 ZBTB34 ZBTB37 ZBTB39 ZBTB4 ZBTB40 ZBTB42 ZBTB43 ZBTB44 ZBTB46 ZBTB48 ZBTB49 ZBTB5 ZBTB6 ZBTB7B ZBTB8A ZBTB9 ZC3H8 ZEB1 ZEB2 ZFAT ZFHX2 ZFHX3 ZFP1 ZFP14 ZFP3 ZFP30 ZFP37 ZFP41 ZFP62 ZFP64 ZFP69B ZFP82 ZFP90 ZFP91 ZFY ZGPAT ZHX1 ZHX2 ZHX3 ZIC2 ZIK1 ZKSCAN1 ZKSCAN3 ZKSCAN5 ZKSCAN8 ZMAT4 ZMAT5 ZMIZ1 ZMYM2 ZMYM3 ZMYM4 ZNF10 ZNF101 ZNF112 ZNF114 ZNF12 ZNF121 ZNF124 ZNF132 ZNF133 ZNF134 ZNF138 ZNF140 ZNF142 ZNF143 ZNF146 ZNF148 ZNF155 ZNF157 ZNF16 ZNF160 ZNF165 ZNF169 ZNF17 ZNF174 ZNF175 ZNF18 ZNF180 ZNF181 ZNF184 ZNF189 ZNF19 ZNF197 ZNF2 ZNF20 ZNF202 ZNF205 ZNF211 ZNF212 ZNF214 ZNF215 ZNF217 ZNF219 ZNF221 ZNF223 ZNF224 ZNF225 ZNF227 ZNF23 ZNF230 ZNF232 ZNF234 ZNF235 ZNF239 ZNF24 ZNF248 ZNF25 ZNF251 ZNF253 ZNF256 ZNF257 ZNF26 ZNF260 ZNF263 ZNF264 ZNF266 ZNF274 ZNF275 ZNF276 ZNF277 ZNF280A ZNF280B ZNF280C ZNF280D ZNF281 ZNF282 ZNF292 ZNF296 ZNF3 ZNF30 ZNF302 ZNF311 ZNF316 ZNF317 ZNF318 ZNF319 ZNF324 ZNF329 ZNF331 ZNF333 ZNF337 ZNF33A ZNF33B ZNF34 ZNF341 ZNF343 ZNF347 ZNF350 ZNF354B ZNF354C ZNF362 ZNF367 ZNF37A ZNF382 ZNF383 ZNF384 ZNF391 ZNF394 ZNF395 ZNF396 ZNF397 ZNF398 ZNF404 ZNF407 ZNF408 ZNF41 ZNF414 ZNF416 ZNF423 ZNF425 ZNF426 ZNF430 ZNF431 ZNF432 ZNF433 ZNF436 ZNF44 ZNF441 ZNF444 ZNF445 ZNF446 ZNF449 ZNF460 ZNF462 ZNF468 ZNF473 ZNF48 ZNF483 ZNF484 ZNF485 ZNF488 ZNF490 ZNF496 ZNF501 ZNF503 ZNF507 ZNF510 ZNF511 ZNF512 ZNF512B ZNF513 ZNF514 ZNF518A ZNF518B ZNF521 ZNF526 ZNF527 ZNF529 ZNF530 ZNF532 ZNF543 ZNF544 ZNF546 ZNF547 ZNF548 ZNF549 ZNF550 ZNF551 ZNF552 ZNF555 ZNF556 ZNF557 ZNF558 ZNF560 ZNF561 ZNF562 ZNF563 ZNF564 ZNF565 ZNF567 ZNF569 ZNF57 ZNF570 ZNF571 ZNF572 ZNF574 ZNF576 ZNF577 ZNF580 ZNF583 ZNF584 ZNF585B ZNF586 ZNF589 ZNF592 ZNF596 ZNF597 ZNF600 ZNF605 ZNF607 ZNF608 ZNF609 ZNF610 ZNF614 ZNF615 ZNF616 ZNF619 ZNF621 ZNF623 ZNF624 ZNF626 ZNF629 ZNF639 ZNF644 ZNF646 ZNF652 ZNF654 ZNF655 ZNF658 ZNF660 ZNF664 ZNF668 ZNF670 ZNF671 ZNF672 ZNF674 ZNF677 ZNF678 ZNF680 ZNF687 ZNF691 ZNF692 ZNF695 ZNF696 ZNF697 ZNF699 ZNF7 ZNF70 ZNF700 ZNF701 ZNF704 ZNF707 ZNF709 ZNF710 ZNF713 ZNF717 ZNF724 ZNF737 ZNF740 ZNF746 ZNF747 ZNF749 ZNF75A ZNF75D ZNF76 ZNF761 ZNF764 ZNF766 ZNF77 ZNF770 ZNF772 ZNF773 ZNF775 ZNF776 ZNF777 ZNF778 ZNF780A ZNF782 ZNF784 ZNF785 ZNF786 ZNF79 ZNF790 ZNF791 ZNF792 ZNF8 ZNF800 ZNF816 ZNF827 ZNF83 ZNF837 ZNF839 ZNF84 ZNF841 ZNF843 ZNF850 ZNF865 ZNF878 ZNF879 ZNF883 ZNF891 ZSCAN12 ZSCAN16 ZSCAN18 ZSCAN20 ZSCAN21 ZSCAN22 ZSCAN23 ZSCAN25 ZSCAN26 ZSCAN29 ZSCAN30 ZSCAN31 ZSCAN32 ZSCAN4 ZSCAN5A ZSCAN5C ZSCAN9 ZUP1 ZXDB ZXDC ZZZ3
Column: supplementarytable6_bbaf363.xlsx-Stats-Target; supplementarytable7_bbaf363.xlsx-Metrics-Target

Paper: PMC12286778
